Paper: PMC12714167
Gene lists read by software from the paper's tables and supplementary files (Rummagene). Names were converted to human gene symbols, whatever the organism studied; row order is not kept.

Column: DA-2025-6529148-s001.xlsx-Sheet1-Gene_correlation_with_Suicidal_tendency_trait
Genes (316): AASS, ABCA8, ACTN1, ADAM8, ADAMTS4, ADCY1, ADIPOR2, AFMID, AIF1L, AMER2, AMOTL2, ANAPC5, ANGPTL2, ANLN, APC, APOE, ARHGAP1, ARHGAP21, ARHGEF10, ASPH, ATG4C, ATP10B, ATP11A, BACE1, BAZ2B, BBX, BEST1, BTBD16, C10orf90, C1orf198, C21orf91, CA14, CA4, CACNA2D1, CAPN13, CAPNS1, CAVIN1, CC2D1B, CCDC9B, CD14, CD151, CD86, CDC42EP1, CDC42EP2, CDH19, CDKN2A, CECR2, CERCAM, CERS2, CHADL, CHD7, CHRAC1, CHST3, CLDN11, CLDND1, CLIC4, CLMN, CMTM5, CNDP1, CNKSR3, CNR1, CNTN2, COL5A1, COL9A3, CORT, CPOX, CPPED1, CREB3L2, CREB5, CRYBA2, CSRP2, CTDSP1, CTNNA3, CUEDC1, CYB5R2, CYP11A1, CYP51A1, CYTH1, DEPDC7, DLL1, DMRT2, DNHD1, DNMT1, DOCK10, DOCK5, DST, DYSF, EDN1, EFHD1, EFNA3, EFS, ELOVL1, ELOVL5, ENOSF1, ENPP2, ERBB4, ERBIN, ERMN, EVI2B, FA2H, FADS1, FAM107B, FAM124A, FAM222A, FAXDC2, FBXO7, FFAR1, FGL1, FMNL1, FNBP1, FOLH1, FOLR1, FRMD4B, FRYL, FZD5, GABBR1, GAL3ST1, GALNT15, GARRE1, GJC2, GK, GLDN, GLIPR2, GLTP, GOLGA7, GPIHBP1, GPR62, GPRC5B, GPSM2, GTF2A2, H2AJ, HAPLN2, HHIP, HIP1R, HPR, HSD17B10, HSPA6, HTR1A, IFIT1, IFIT2, IQGAP1, ISL1, ITGA2B, ITGB2, JAM3, KCNA1, KCNH8, KCNJ11, KCNJ3, KIAA1755, KIF13B, KIF19, KLK6, KNOP1, LACC1, LAYN, LCAT, LDB3, LDLRAP1, LHPP, LITAF, LMO1, LRP3, LRRC1, LZTS2, MAGT1, MAL, MAN1A1, MAP4K4, MAP4K5, MAP7, MARCKSL1, MC1R, MCC, MCF2, MINDY1, MOV10, MTUS1, MVP, MYO1D, MYO1E, MYO6, MYO9B, NDE1, NDRG1, NEK3, NINJ2, NKX6-2, NPC1, NRBP2, OLIG1, OLIG2, OMA1, OPALIN, OTUD7B, P2RX7, PACC1, PADI2, PCBP4, PCSK6, PDE8A, PDK4, PHF19, PHLDB1, PI16, PIEZO2, PIK3C2B, PLAAT3, PLD1, PLEKHG3, PLEKHH1, PLLP, PLOD3, PLP1, PLPP2, PMP22, PPFIBP2, PPP1R14A, PREX1, PROX1, PRR18, PRR5L, PRRG1, PSEN1, PTGDS, PTPDC1, PXK, QKI, RASGRP3, RASSF2, RBP7, RDX, REEP3, RFTN2, RHBDL2, RHOU, RNASE1, RNF125, RNF13, RNF130, RNH1, RTKN, S100B, S1PR5, SELENOP, SEMA3B, SEMA4D, SERINC5, SFR1, SGK1, SGK2, SH3TC2, SHC4, SHROOM4, SHTN1, SLAIN1, SLC12A2, SLC12A9, SLC13A3, SLC22A15, SLC25A13, SLC35D2, SLC44A1, SLC45A3, SLC48A1, SLC5A11, SLCO1A2, SMC1A, SNX1, SOX10, SOX8, SPACDR, SPATA13, SPP1, ST18, SYNE3, TBC1D2, TCP11L2, TF, TFEB, THBS2, TJAP1, TJP1, TMBIM1, TMC6, TMC7, TMCC3, TMEM123, TMEM125, TMEM140, TMEM144, TMEM165, TMEM63A, TMEM87A, TMEM98, TMTC2, TP53TG5, TRIM56, TRIM59, TRPM6, TYMS, UBE2K, UGT8, USP54, VAMP3, VEZF1, VRK2, VWA1, WIPF1, WWC3, ZBED3, ZDHHC9, ZEB2, ZFHX4, ZNF24, ZNF536

Column: DA-2025-6529148-s001.xlsx-Sheet1-Unnamed_3
Genes (8): ALB, FAM50A, FIBP, PPP2R1A, PTGES2, RNF41, TIMM17A, VDAC1

Column: DA-2025-6529148-s001.xlsx-Sheet1-Unnamed_6
Genes (14): CD38, CD6, COA4, FDFT1, FOXB1, JADE3, MYH14, MYMK, NHERF1, PRIMA1, RPL23, RPL24, RPL37, TMEM129

Column: DA-2025-6529148-s001.xlsx-Sheet1-Unnamed_9
Genes (226): AKIRIN2, AMIGO2, AP1B1, APLP1, ARHGDIB, ASGR1, ATF1, ATOH7, ATP4A, B3GALNT1, B3GALT6, B3GNT4, B9D1, BAIAP3, BATF3, C11orf97, C1QL3, C1orf50, C2orf80, CALHM6, CALR, CAMK2G, CASK, CDH10, CEBPB, CELSR3, CETN3, CFAP251, CGREF1, CHCHD6, CHID1, CHST1, CLCN2, CLXN, CMSS1, COG1, COL1A2, CORO1A, CPNE6, CPNE7, CRH, CRMP1, CTXN1, DACH2, DAPL1, DDA1, DLL3, DNAH6, DNAJA4, DOK6, DRD1, DTNBP1, DYDC2, ECHDC3, EEIG2, ELL3, ERC2, EXOC6, F13A1, FAM149A, FAM171B, FANCC, FARP1, FKBP1B, FXYD6, GABRA4, GABRB1, GABRB2, GARIN1B, GDA, GGCT, GLOD4, GLRB, GMPR, GNB3, GNG2, GNG5, GOLT1A, GOSR2, GPR160, GPRIN1, GRIA2, GRIN3A, GRM2, GSG1, GYS1, H2BC12, HCCS, HMGCS1, HPCAL4, HRC, IFT22, IFT25, IGSF22, IL15, JPT1, KCNH1, KCNMB4, KIRREL2, KLF8, KLHDC8B, KLK10, KLK7, LARGE1, LDAF1, LMAN1, LOXL1, LRRC36, LRRC3B, LRRC56, LRRN2, LSM4, LYN, LYRM2, LYRM9, LYZL4, MAD2L1, MANEAL, MAP1A, MCUB, MESP1, MMD, MOB1B, MYH7, NANOS1, NECAB2, NIT2, NOL4, NOPCHAP1, NSFL1C, NT5DC3, NTSR1, NUDT10, NUDT11, NWD2, OSR1, PACRG, PCBD1, PCDH19, PCDH20, PCED1B, PDE2A, PDIA3, PGM2L1, PID1, PKIA, PLAAT1, PNCK, PNMT, POLE4, PPM1M, PPP4R4, PRKCD, PRKCG, PSORS1C1, PTCHD1, PTER, PTGER3, PTGER4, PTPRA, PTPRR, PYDC1, RAB27B, RAB36, RASL10A, RBP4, RHBDD2, RIIAD1, RILPL2, RIPOR2, RNF150, RRAGB, RRP7A, RSPH9, SCARA5, SCN3B, SCN9A, SEMA4F, SERTM1, SFTPD, SLA, SLC16A2, SLC4A3, SLC7A4, SLIT1, SLIT3, SMAD5, SMARCD3, SNCA, SNTG2, SNX7, SPATA33, SST, SSTR1, SSTR2, STOML1, STUM, SUB1, SULF2, SUMO3, SYT17, TCEA3, TDRD9, THRA, TKFC, TM2D3, TMEM158, TMEM200A, TMEM263, TMSB10, TNC, TRAPPC2L, TRIM36, TUBB, UCHL3, UQCC6, VEZT, VPS37D, WDR86, WNT10B, ZCCHC12, ZCCHC17, ZCCHC18, ZNF706, ZNF831, ZSCAN18

Column: DA-2025-6529148-s003.xlsx-Sheet1-black_module
Genes (35): ABCG2, ACYP1, ADCY4, APOLD1, CLDN5, CLEC3B, DIPK2B, EMCN, EMP3, FLT3, FOXO1, FOXQ1, FOXS1, GBP4, GHR, HYAL2, ICAM3, IFI35, IFITM1, KANK3, KLF2, LEF1, MYCT1, MYLK2, NOSTRIN, ROBO4, SERPINA3, SLC38A5, SOX17, SRARP, TBX2, TM4SF18, TMEM88, USHBP1, VWF

Column: DA-2025-6529148-s003.xlsx-Sheet1-blue_module; DA-2025-6529148-s003.xlsx-Sheet1-green_module
Genes (47): ACTN1, APC, APOE, ARHGAP1, ASPH, CA4, CACNA2D1, CAPNS1, CBR3, CD14, CD151, CD86, CDKN2A, CNR1, COL10A1, COL5A1, COL9A3, CORT, CPOX, CRYBA2, CSRP2, CTSO, CYP11A1, CYP51A1, DMD, DNMT1, DST, DYNC1LI2, EFNA3, ERBB4, EVI2B, FFAR1, FGL1, FMNL1, FOLH1, FOLR1, GABBR1, GK, HPCAL1, HPR, HSPA6, HTR1A, IFIT1, ISL1, ITGA2B, ITGB2, UBE2K

Column: DA-2025-6529148-s003.xlsx-Sheet1-grey_module
Genes (49): ABL1, ALB, ALOX5, AP2B1, APBB2, APEX1, ARF5, ARG2, ASPA, ATP6V0B, ATP7B, BMP1, CALM3, CAPS, CCR1, CDH3, CENPE, COX6A1, COX7B, COXFA4, CPE, CTSD, CTSH, CYB5R3, CYP1B1, DCX, FAT1, FHIT, GSK3A, GSTM1, HINT1, HIVEP1, HMOX1, HSPA1A, HSPB1, IDH3G, IDI1, IGF1, INCENP, KIF1A, KIF25, LDLR, LRRC32, MDK, NDUFAB1, NDUFB6, NDUFS2, RHOA, TLX2
